Gene lists read by software from the paper's tables and supplementary files (Rummagene). Names were converted to human gene symbols, whatever the organism studied; row order is not kept.

Genes (27): HOXD3, HOXB7, HOXD13, HOXB9, SHOX2, HOXB2, HOXA7, HOXD1, HOXC6, HOXD10, RHOXF1, HOXC10, HOXD8, HOXA5, HOXD12, HOXB5, HOXC13, HOXB6, HOXB3, HOXA11, HOXD9, HOXC8, HOXC4, HOXA10, HOXA9, HOXA13, HOXD11
Column: pone.0143563.s001.xlsx-F_HOX_genes-symbol
Caption: in Fig 1D. A complete list of DE genes is in Table A of **S1 File**  Table A: DESeq2 DE Statistics on all genes. Table B: Genes associated with CAG adjusted age of onset. Table C: Genes associated with CAG size. Table D: Genes associated with cortical score. Table E: Genes associated with striatal score. Table F: DE Hox genes.(XLSX)  Click here for additional data file

Paper: PMC4670106
